Gene lists read by software from the paper's tables and supplementary files (Rummagene). Names were converted to human gene symbols, whatever the organism studied; row order is not kept.

Genes (8): YTHDF2 ALKBH5 METTL3 YTHDF3 WTAP IGF2BP1 FTO YTHDF1
Column: ijbsv18p3592.nxml--Regulator
Caption: Table **2**  Roles of m6A protein machineries and biological mechanisms exerted in female reproductive system tumorMETTL3YTHDF1YTHDF2YTHDF3FTOALKBH5IGF2BP1WTAP

Paper: PMC9254474
